Paper: PMC8261504 (part 164 of 183)
Source: Rummagene, which extracts columns of genes from supplementary tables. Genes are given as human symbols even where the study used another organism, and not in the table's order.

Column: ADVS-8-2101458-s006.xlsx-S_Table_8_1_TCGA-Unnamed_470
Caption: Supporting Table 8.1  Click here for additional data file
Genes (175): ABCE1, ABI2, ACAD9, ADAM19, AGXT2, AKR1B1, AKT2, ALB, ANKH, ANP32E, ANTXR1, ARID3A, ASIC1, ASL, B2M, BECN1, BICRAL, BOLA2, BRCA2, C1QTNF1, C1orf54, CACNA1D, CANX, CCL22, CCNQ, CD36, CD37, CD63, CDH7, CDKN1C, CHD7, CHRNA4, COL4A1, CPXM2, CXCL3, CYBA, CYP17A1, DGLUCY, DHCR7, DHX29, DLST, ELAVL1, EMC4, EVL, FARS2, FBXL18, FBXL3, FGFBP1, GABPB1, GATM, GCLM, GDPD1, GLOD4, GNA15, GNS, GOT1, GPR157, GPR19, GRWD1, GSTT1, HBD, HECTD2, HECTD4, HEXB, HIPK2, HNRNPA2B1, HNRNPR, HYAL2, IER5, IFNG, IRF2BPL, ITFG2, ITGAV, ITPR1, JARID2, KANK3, KERA, KRTAP5-9, LAMA2, LIN9, LLGL2, LY6E, LZTR1, MAFG, MAP1A, MAPK1, MED26, MPP1, MTA3, NADK, NCBP1, NEDD4L, NIN, NLRX1, NOL7, NR2C2AP, NSD2, NUP35, OAT, OR52D1, OR6M1, PAK2, PAX6, PDGFC, PELI1, PELP1, PEX14, PHLDB1, PICALM, PIGO, PLEKHF2, POC1B, POLR3C, POU5F1, PPAT, PRDX5, PRKAG2, PSEN1, PTBP1, PTMA, QDPR, RAB34, RAB37, RAI14, REPS2, RGS3, RNF40, ROCK2, RRP36, RUNX3, S100A3, SCRN3, SCTR, SERPINH1, SLC16A3, SLC6A20, SNAPIN, SNX15, SRRM2, SSU72, STAC, STIMATE, SYNE1, SYTL4, TBC1D1, TBC1D2, TBC1D7, TBK1, TECPR1, TENT5C, THEMIS2, TMC5, TMEM164, TNFSF9, TOMM34, TP63, TPM4, TRAM2, TSC2, TSPAN31, TTC33, TUBB1, UBE2Q1, UBQLN2, ULK1, UTP6, VCP, VNN1, WDR45, ZDHHC11, ZMIZ1, ZNF346, ZNF45, ZNF566, ZNF678

Column: ADVS-8-2101458-s006.xlsx-S_Table_8_1_TCGA-Unnamed_471
Caption: Supporting Table 8.1  Click here for additional data file
Genes (175): ABLIM1, ACAT1, ACOT7, ADAM2, ADIPOQ, ADIRF, ADSS1, AIRIM, ALKBH7, AMER2, ANAPC5, ATG12, ATP5MC2, ATP6V1E1, BCL2, BORCS6, C3orf52, C6orf62, CALR, CCL23, CCNE2, CD63, CDC25C, CDC6, CDON, CDR2L, CDT1, CEBPB, CELF3, CFAP47, CFAP92, CHEK1, CLEC7A, CLIC4, CLOCK, CLPB, CMTM7, CNN2, COX11, CRISPLD2, CSRP3, CYP11A1, DAD1, DCBLD1, DIPK2A, DOCK5, DOHH, ECI1, EEA1, EEPD1, EIF5A2, ENC1, ENPP1, ENTPD3, ERGIC1, EXOSC2, FBXL8, FGF4, FH, FOXO1, G0S2, GDE1, GNA14, GPHRB, GPR19, GRB10, GSS, H1-6, H2BC12L, H3-3B, HAUS6, HMBS, HNRNPL, HSPA4L, HTATSF1, HTR3C, IL10RB, IL15RA, IL17D, IMPA1, INA, INHBA, INTS9, IRX4, ITGB5, KIF23, KLF5, KRT34, LAMC2, LASP1, LCAT, LPAR1, LSM2, LSS, MAMLD1, MEAF6, MED27, MID1IP1, MKX, MT-CO3, MTMR10, MYT1, NDP, NEDD4, NPNT, NPTX1, NPTXR, NR1H4, NUDT7, NUP85, OR10G4, OR52H1, PCDH7, PCGF2, PDLIM2, PDPN, PHOX2B, PIGL, PLEKHA3, PLK5, PLXNC1, POP7, PPM1B, PREPL, PRKN, PRSS23, PSAP, PTGS2, PTPN2, QKI, QPCT, RASSF8, RBM19, RILP, RND1, RPF1, RPL31, RPS27, RPS8, RUNX1, SAR1B, SDHD, SEC24B, SERPINA3, SH3BP2, SLC29A4, SLC44A3, SLC4A4, SMARCAD1, SORL1, SPN, ST14, SULF2, SVIL, SYNPO, TAF9, TAOK3, TAX1BP1, TCEAL1, TMEM168, TMEM200B, TRA2A, TRAF3IP3, TRIM44, TTC39C, TTF2, TUBB2B, TUG1, TXNIP, TYMP, UBE2E3, UBE4A, UBXN7, USB1, ZAP70

Column: ADVS-8-2101458-s006.xlsx-S_Table_8_1_TCGA-Unnamed_472
Caption: Supporting Table 8.1  Click here for additional data file
Genes (172): ACKR3, ACP1, ACTG2, ADAM20, ADARB1, ALOXE3, ANAPC15, AP3M2, APBB2, ARID5B, ART3, ASAH1, ASF1A, ATP2B1, BBOX1, BCAR1, BLVRB, BOK, C6orf62, CACNA1H, CACYBP, CASK, CASP9, CCL24, CD14, CD9, CHCHD6, CISD3, CMBL, CNOT4, CUEDC1, CXADR, CXorf58, CYP2D6, DENND2B, DGKZ, DHCR7, DPH5, DPYSL4, DUSP8, ECT2, EFHD2, ERG28, ERI3, ERO1B, EVX1, FBXW2, FNDC5, FRMD8, GRB2, GSK3A, H2AX, HACD3, HMG20A, HMGN2, HOXA5, HOXD13, IGFBP7, IRAK4, ITGB5, KCNN4, KCNS3, KLHL28, LAMB3, LGALS3BP, LIG3, LPXN, LYPD6, M6PR, MAD2L1, MAF, MAP2K3, MARCKSL1, MATCAP2, MATN2, ME1, MECP2, MED7, METTL8, MICU1, MRPS11, MSR1, MTMR1, MVP, MYB, MYBL2, MYOF, NAA30, NBAS, NDUFAF4, NF2, NFE2L2, NLGN4X, NOX4, NTN4, NUP133, NXT2, OARD1, OCA2, OCIAD2, OIT3, OR10G7, OR4N4, OR52N4, ORC2, OSBPL8, PCMTD1, PGK1, PHACTR1, PHF7, PKN2, PLTP, PLXND1, POGLUT2, POLI, POLR2J, POLR2J3, PPAT, PPP1R12A, PPP4R3B, PRPF4, PRSS36, PSAP, PSMA6, PSMB9, PTK2B, PTPRC, PURA, PYCR3, RAI2, RALB, RAMP2, RARB, RASGRP2, RBL1, RBMS1, RFC5, RFXAP, ROPN1L, RPS27A, RRAS2, RSRC1, S100A1, SAMD1, SERTAD4, SFRP5, SH3BP5, SIVA1, SLC1A1, SLC36A4, SMARCE1, SNRPA1, SPSB3, SREBF2, ST6GALNAC4, ST8SIA2, STK3, TAF5L, TAX1BP3, TNFRSF12A, TRAT1, TTC7A, UBAP2, UBB, UBN1, UNG, VASN, WDR47, WNT5B, ZBTB18, ZNF302, ZNHIT1

Column: ADVS-8-2101458-s006.xlsx-S_Table_8_1_TCGA-Unnamed_473
Caption: Supporting Table 8.1  Click here for additional data file
Genes (172): ABCA1, ACAA1, ACACB, ADA, ADAM21, ADAR, AKT1S1, ARL1, ATP6V1G1, ATRNL1, BAMBI, BBS4, BCAR1, BCL2, BCL3, BIN1, BLVRB, BMP1, BYSL, C1orf210, C6orf120, CACFD1, CANX, CAV3, CBR3, CBX1, CBX5, CCDC117, CCL25, CD47, CEPT1, CHODL, CITED2, CLASRP, CLIC3, COMT, CPSF6, CRYZ, CTPS1, CYSTM1, DCAF11, DNAJB2, DNAJC9, DNAL1, E2F1, E2F3, ECM1, EHBP1, EIF2B4, EIF4G1, ETV6, EXTL1, FAM117B, FBXO9, FRS3, GAB1, GGPS1, GLIPR2, GNG2, GNPNAT1, GPX2, GSX1, GTPBP1, H1-0, H2AC18, HAT1, HERC5, HHIPL2, HIP1R, HLA-DRB1, HPCAL1, HTRA1, HUS1, IFITM1, IL15, INAVA, INSM1, JAZF1, KALRN, KCTD14, KIF20A, KIR2DL2, KPNB1, LANCL1, LDLR, LGALS8, LRRC42, LST1, LYRM2, MALT1, MAPK14, MBD2, MBOAT7, MPRIP, MRM2, MTM1, MUC1, MXD3, MYBBP1A, MYCN, NAP1L2, NDN, NDUFB8, NIT1, NKAPL, NOCT, NOP56, NR2F2, NT5C, OLR1, ONECUT1, OR4N5, OR52N5, OR8B3, OTOP1, PABPC1L2A, PAFAH1B1, PARPBP, PCBP2, PCDHB16, PCLAF, PDE9A, PIBF1, PKIA, PLD3, PLPP3, PLS3, PRG2, PRKAB2, PRKAR2B, PRMT6, PTGER1, PTPN6, PUS1, RESF1, RHBDL3, RPE65, RPL28, RPL36AL, RSPO1, RTN1, RTTN, S100A10, SDHA, SEC14L1, SELENON, SFPQ, SIGLEC1, SOCS6, SPEF1, SPPL2B, TAGLN3, TAPT1, TMEM131L, TMEM158, TMEM184B, TMEM43, TOB2, TOP2B, TOR4A, TPSB2, TRAP1, TXNDC9, UBR5, UNKL, VEGFC, VGLL1, WBP11, WNT7A, WRN, XRCC1, ZNF641

Column: ADVS-8-2101458-s006.xlsx-S_Table_8_1_TCGA-Unnamed_474
Caption: Supporting Table 8.1  Click here for additional data file
Genes (168): AAAS, ABCF2, ACADSB, ACY1, ADAM22, AGT, AHNAK, AIPL1, ALDH2, ALDH7A1, ANAPC4, ANK3, ANKLE2, ANKMY2, ANPEP, APBA3, ARF3, ARPP19, ARRDC3, ASS1, ATP6V1H, ATXN2L, BAMBI, BAZ1A, BICD2, BIN1, C6orf132, CARD10, CARD11, CCL26, CCT6B, CD24, CD4, CD48, CDKN1C, CETN3, CFAP91, CHRNA5, CIC, COX7B, CTSZ, CUL3, DDOST, DDX18, DHRS7, DHX30, DHX57, DLG3, DOCK9, ECPAS, EGLN1, EPS15, EXO1, EXOC5, EXOSC3, FAM120C, FAM163A, FBLN5, FBN3, FDPS, FGFBP1, FXYD6, GAD1, GAK, GGT5, GNG11, GRAMD2B, GSR, GTF3C6, HERPUD2, HNRNPDL, HOXD4, IL36RN, IRS1, JRK, KCNA7, KCND3, KCNQ3, KLHL5, LAMB1, LCE2B, LIN54, LPGAT1, MAFB, MAGEA1, MAGED2, MAK16, MANF, MB, MFSD12, MORF4L2, MS4A6A, MTHFR, MTMR6, MTUS2, NAA50, NAE1, NDUFA5, NEDD4, NKG7, NR1D2, NRP2, NUAK1, NUMB, OR52N2, OR8A1, OTUD4, OTUD5, PARD6B, PCYT1B, PEX7, PHF20L1, PHF21B, PIGO, PINK1, PKIA, PKIB, PLXNA2, POFUT4, POLL, PPAT, PPID, PPIL6, PPP1R12B, PPP1R18, PRKAR1A, PRPF4, PRSS16, PSMD11, PSRC1, PTPN14, PTPRN2, RABGAP1, RAPH1, RECK, RILP, RNMT, RRM2, RUNX2, SAP18, SAR1B, SDAD1, SEC24D, SEZ6L2, SHISA3, SHMT1, SLC25A25, SLC26A11, SLC9B1, SNX10, SPTAN1, TAF15, TENT4A, THSD4, TLE4, TMEM248, TNFAIP1, TNFAIP3, TULP4, USP11, WASHC3, WDR38, WDR82, WWC3, XPO1, ZBTB47, ZDHHC6, ZMYND8

Column: ADVS-8-2101458-s006.xlsx-S_Table_8_1_TCGA-Unnamed_475
Caption: Supporting Table 8.1  Click here for additional data file
Genes (169): ACADSB, ACTB, ADAM10, ADAM23, ADAMTS7, ANXA2, API5, ARF1, ARHGAP5, ARHGEF37, ASB3, ATAD3B, ATP5MC3, AURKB, BIRC5, BNIP3, BOLA2, C1D, CALU, CAPNS1, CCBE1, CCL27, CCNE2, CD2AP, CD40, CDADC1, CDKN1C, CEP120, CEP152, CERK, CHIC2, CKAP2, CLIC5, CLN3, COL14A1, COL7A1, COX6A1, CXCL14, CXXC4, DCTN5, DHX35, DHX36, DNAAF1, DOHH, DST, EMILIN1, ERGIC3, ETFA, FAM110A, FAM120A, FAM53B, FLRT3, FOXG1, FREM2, GALNT6, GFRA2, GJB3, GLT8D2, GNA14, GOLGA2, GOLGA4, GPRC5B, GTF2F2, GTF3C3, H2AC6, HAUS4, HIF3A, HMGB1, IGF2BP3, IL6, IRX4, ITCH, ITPR2, KCNH1, KCTD20, KIAA0513, KIAA2013, KIF5A, KRT85, LGI1, LRP12, LUC7L2, LYAR, LYN, MAMDC2, MAN2B1, MED20, MPND, MSRB1, MTHFD2, NAA15, NANOS2, NDUFAB1, NDUFB8, NFIA, NME2, NOBOX, OIP5, ONECUT2, OR52E6, OR6C1, ORC3, P4HA1, PAQR7, PCYT1B, PDAP1, PEG3, PICALM, PITRM1, POLR2L, POT1, PPP1CB, PPP1R16B, PRRT3, PSAT1, PSMA2, PSMC3IP, PTPN13, PXMP4, RAP1GAP2, RARS1, RCE1, RFLNB, RHOBTB3, RNASEK, RPL11, RRP8, RTN4R, RUNX1, RYK, SCAMP3, SCARA3, SCN7A, SCN8A, SDC4, SEC31A, SF3B2, SIM1, SLC26A8, SLC32A1, SLC35A5, SLC38A2, SLC38A5, SLC66A1, SLC6A6, SNAP91, SOX9, SRRT, SSR3, ST3GAL4, STIM1, STT3A, SYT12, TAF15, TAGLN2, TBL1X, TGFB1I1, TNIP1, TOP2B, TPD52, TRIM75, TRIOBP, TSSK6, UBR5, USPL1, WDR5, WSCD1, YIPF5, ZNF77

Column: ADVS-8-2101458-s006.xlsx-S_Table_8_1_TCGA-Unnamed_476
Caption: Supporting Table 8.1  Click here for additional data file
Genes (167): A2M, ACSL4, ACSL6, ACTN4, ACTR10, ADAM28, ALDH1B1, APOA2, APOLD1, ARHGAP5, ARIH2, ASPM, ATF4, ATP1A3, ATXN1L, B4GALT5, BTG2, CADM1, CALD1, CASK, CASP9, CCL28, CD36, CD58, CD69, CDC25A, CDK5RAP2, CETN3, CFI, CLIP1, CLN8, CNKSR3, COL18A1, COL9A1, COMMD2, COPS7B, CUL3, CXCR2, CYLD, DAD1, DCXR, DDB1, DDX21, DPYSL3, EGR2, ENDOG, ENOX2, ESPL1, ETAA1, FBXO31, FCHSD2, GDI2, GNG12, GRN, H2BC15, H3C4, HPCAL1, HPS6, HTATSF1, ICAM1, IFITM3, IGF1, INSR, IRAK4, IRS2, JUN, KDM8, KIFAP3, KLHDC8A, KLHL9, LACTB, LANCL1, LARS1, LGALS1, LGALS3BP, LITAF, LONP2, LRR1, LXN, MAP2K1, MAP4K4, MARCKS, MATR3, MEAK7, METTL3, MPDZ, MRPL23, NEUROG1, NFKBIA, NFYB, NOP14, NUP155, OCEL1, OR4N2, OR52E8, OVOL1, PAX7, PDE3B, PKD1, PLPP1, PPIL2, PPP4R3B, PRCC, PREP, PRICKLE2, PRKACB, PRRX1, PTGR2, RAB3GAP2, RAPH1, REL, RFK, RFXANK, RIMBP3C, RPS6KA3, RSAD2, S100A2, SALL2, SAMM50, SCAMP1, SCRT1, SEC61G, SERPINH1, SF3B1, SLC2A3, SLC39A7, SLC7A8, SLCO4A1, SLPI, SPATC1, SPCS3, SSR4, STAM, SULF1, SUPV3L1, TAOK3, TBC1D24, TCEA1, TCEA2, TGFBR2, TGOLN2, TMEM114, TMEM154, TNFSF11, TNS3, TPCN2, TRADD, TRIM45, TRIP11, TRIP13, TUBG2, TUBGCP4, TXNRD1, UBASH3A, UBE2W, UBQLN2, UGT8, VCAN, VDAC2, VEZF1, VPS36, YAF2, YRDC, ZCCHC3, ZFP36, ZNF3, ZNF423

Column: ADVS-8-2101458-s006.xlsx-S_Table_8_1_TCGA-Unnamed_477
Caption: Supporting Table 8.1  Click here for additional data file
Genes (166): ACYP1, ADAM29, ADAM33, ADCY2, ADRB2, AGPAT1, AKAP1, ALMS1, AP3M1, ARID1B, ARLN, ARMCX1, ATP1B1, ATP2B1, AVPI1, B3GALT2, B3GNT5, BIN2, C1orf54, C6orf62, CACNA2D2, CBY2, CCL3, CCNA1, CD63, CDK2AP2, CDT1, CEND1, CEP55, CIMIP2A, CKLF, CLN3, COLGALT1, CRIPTO, CUL2, DAPK3, DBF4B, DCTN4, DDX17, DRAM1, DYNLT3, EFNA1, EIF3A, FGFR3, FNDC1, FRAS1, FUBP1, GALNT10, GALR2, GEMIN7, GIMAP1, GLYAT, GPX7, GSTA2, GSTM4, GTSE1, H2BC12L, HACE1, HEXIM1, HK1, HLA-E, HMGA1, HNRNPD, IFT38, IFTAP, IL6, IRX4, ISG20, JCAD, KCNJ11, KIF20A, KIFAP3, LCP2, LEPROTL1, LRRC3B, MALT1, MANF, MAPKAPK5, MAPT, MARCKS, MATN2, MDN1, MIDN, MINDY4, MOB4, MOSPD2, MPC1, MPHOSPH9, MROH6, MT1M, MTARC1, NAB1, NEURL1, NLRP3, NXPE4, OR4K2, OR52E4, OSTC, OTUD4, PAICS, PATL1, PCDH7, PDGFRL, PGS1, PHF13, PHTF2, PIGW, PKD2, PLA2G2F, PNISR, POLR2F, POLR3A, PPIH, PPP2R2A, PRKCA, PSMD14, PTOV1, RAB21, RASGRF1, RB1, RCHY1, RNF135, RPL18, RPS6KA2, S100A13, SGMS2, SH3D19, SKI, SLC41A2, SLC6A9, SLFN11, SLITRK3, SORCS3, SRGAP3, ST14, TAF15, TBX18, TF, TGIF2, TIGAR, TIPIN, TMED5, TMEM158, TMEM50B, TNFRSF21, TRAK1, TRIP13, TRPM2, TUB, UCK1, UQCRQ, USP14, USP15, VCP, VCPIP1, VDR, VEGFB, VPS4B, WDR17, WDR45, WSB1, ZC3H18, ZMYM2, ZNF136, ZNF250, ZNF76

Column: ADVS-8-2101458-s006.xlsx-S_Table_8_1_TCGA-Unnamed_478
Caption: Supporting Table 8.1  Click here for additional data file
Genes (162): ADAM17, ADAM30, ADAP1, ADARB1, AGBL3, AKT3, AMOT, APOL2, ARL1, ATF2, ATF6, ATMIN, ATP2A2, ATP5MC2, B3GAT1, B4GALT4, BAALC, BCAM, BCKDHB, BNIP3, BUB1, CACNA2D1, CALR, CAMK2G, CASP2, CBS, CCL11, CCL3L3, CCNDBP1, CD5, CDKN2C, CDX2, CEBPB, CERT1, CLK1, COL8A2, CUL1, CWF19L2, CYSLTR2, DAPL1, DENND5B, DIPK1A, DMD, DNAJC9, DNASE1L2, DNM1, DOCK4, EFNA3, EIF4G1, EPHX1, EVI2B, FARP1, FBXL8, FBXO36, FEM1C, FRAT2, FSTL3, FZD5, GABARAPL1, GAL, GDF15, GDI2, GIPC2, GLUD1, GMPS, GNA14, GPR137B, GPR161, GRB14, GRM6, GZMB, H4C3, HADH, HERC5, HHAT, HNRNPA1, IGFBP2, IL10RA, ILF3, IRAK1, ITGA4, ITM2B, ITPR2, KLF6, KREMEN2, KRT77, LAIR1, LIMCH1, MAPRE2, MAT2A, MB, MBNL1, MDFIC, MFAP1, MKRN1, MPC1, MRPL11, MT2A, MTF2, NDC80, NKX6-2, NMU, NUAK1, OR4K13, OR56A3, OSR2, OTOP2, OXSR1, PCSK5, PDLIM1, PHF3, PHLPP2, PKD2, PLA2G4A, PLCL2, PLEKHF2, PLPBP, PMM1, POLR3A, PRDM1, PREX2, PRXL2B, PSMA2, PSME2, PTBP2, PTGER4, PTP4A1, PTPN11, RAB8A, RAD1, RCN1, RDX, RGCC, RGS17, RPS10, SCARA3, SCARB1, SDC2, SPARC, SRSF11, STK17B, STON2, TAF3, TMEM44, TMOD1, TPM3, TPPP, TRAF2, TRIAP1, TRIM3, TUBB6, TXNIP, UBQLN1, UBXN8, UNC50, VIPR1, VPS52, XIAP, ZC3H4, ZFYVE26, ZMPSTE24, ZNF92

Column: ADVS-8-2101458-s006.xlsx-S_Table_8_1_TCGA-Unnamed_479
Caption: Supporting Table 8.1  Click here for additional data file
Genes (163): ABCF2, ACSL1, ADAM32, ADGRF5, APOBEC1, AR, ARL3, ARMH3, ASNS, ATF2, ATP1B3, BCAN, BIRC2, BIRC3, BMP4, CALM1, CCL4, CCT4, CD55, CEACAM1, CHKA, CHRNB4, CLDN3, CMKLR1, CMSS1, CNPY2, CSGALNACT2, CTBP2, CTDSPL2, CTSV, DDX3X, DDX54, DNAAF9, DNAJC5B, DRD5, DTYMK, DUSP1, EIF2S1, ELAC2, ELL2, EMB, ETFDH, EXOSC5, FABP4, FAM171B, FAM43A, FBXL13, FGFR4, FKBP15, FMNL1, FOXP1, FXN, FXYD7, GAL3ST1, GALNT4, GLS, GNG11, GPCPD1, GPR83, GRHL1, GRK3, HAL, HCFC1, HIPK1, HIVEP2, HNRNPD, IAPP, IFI44L, IFNW1, IGFBP3, IL17RD, INTS9, KCTD13, KCTD20, KCTD9, KIF2B, KLRB1, KNSTRN, KXD1, LHFPL6, LIG1, LMNB1, LMNB2, LMX1B, LRIG2, LSR, MAN2A2, METRN, MFN2, MICAL2, MRPS30, MTF2, NAGS, NCF4, NDUFA5, NR4A3, NUCB2, NUP93, OR10A6, OR4K17, OS9, OSBPL7, PAX3, PEBP1, PHGDH, PIGO, PLIN3, PMP22, PNKP, PPP1R8, PSMA1, RAB40B, RASGEF1B, RAX, RHOQ, RPS6KB1, S100A4, SALL4, SBSPON, SERPINB2, SETD5, SF1, SFRP4, SLC23A2, SLC3A2, SMURF2, SMYD3, SNRPE, SPAG9, SPATC1, SPG7, SPRED1, SRSF10, SRSF11, STARD10, STK32B, STT3A, STX5, SYT17, TAF9B, TBC1D16, TEDC1, THRAP3, TIMCC, TLR7, TMX4, TNFSF13B, TOM1, TRIAP1, TSKU, TSN, TTC9C, TXLNA, UBE3A, USP2, WDR3, WDR45, WNK1, YY1, ZBTB18, ZNF503, ZRANB3, ZW10

Column: ADVS-8-2101458-s006.xlsx-S_Table_8_1_TCGA-Unnamed_480
Caption: Supporting Table 8.1  Click here for additional data file
Genes (164): ABCA1, ACOX1, ADAM33, AKR1C4, ARHGAP9, ARL14EP, ARL6IP4, ARMC6, ATIC, ATP13A3, ATP5MC1, ATP6AP1, ATXN1, B3GNT9, BAZ1B, CASP2, CCDC134, CCL4L1, CDH23, CEBPD, CEMIP2, CHCHD2, CLCN4, CNTFR, CTNNA1, CX3CL1, DDX25, DNAJC16, DUS1L, DUSP1, DYRK1A, ECSIT, EED, EFCAB7, EIF3C, EIF4G1, EMILIN1, EREG, EXOC5, EXOSC7, FGF4, FKBP4, FNBP4, GAS1, GDF15, GNE, GNG12, GNL2, HCAR3, HDDC2, HGF, HPGD, HSPA5, IFTAP, IGSF5, INSM1, IRS1, ITGAL, JADE1, JRK, KIF11, KIF4A, KRR1, KRT23, KRT34, KTN1, LIAS, LOX, LSM3, MACF1, MACO1, MATK, MCC, MCF2L, MDFI, MEF2D, MET, MMP2, MOB2, MSN, NDC80, NEDD4L, NEUROG3, NMT2, NPTN, NPY, NRCAM, NRDC, NUDT21, OR4N5, OR4X1, OTUD3, PAPOLA, PAXIP1, PCCA, PDCD1, PDE4DIP, PDK3, PDSS1, PIAS2, PIK3C3, PIP, PLEKHH1, POP1, POU4F3, POU5F1B, PPP3CC, PPP4R2, PRSS1, PTTG1, PWP1, RAB2A, RET, RIBC1, RPS18, RUVBL2, S100A2, SCMH1, SCN1B, SEC14L2, SELENOI, SELPLG, SERINC3, SFPQ, SFXN4, SIRT3, SIX4, SLC12A4, SLC14A1, SLC22A4, SLC41A1, SLITRK1, SMAD5, SPESP1, SPRR1A, SPTBN2, SPTLC2, SSX2IP, STARD3NL, SUPT16H, SUSD6, TCF21, TIMM17A, TIMP4, TMEM150C, TNFAIP2, TP53AIP1, TPST1, TRAPPC4, TRIB2, TRIL, TRIM63, TYROBP, UBA52, UBE2D3, UGP2, UQCRC1, UQCRFS1, VAPB, VDAC1, WDR1, ZC2HC1A, ZNF84, ZSWIM1

Column: ADVS-8-2101458-s006.xlsx-S_Table_8_1_TCGA-Unnamed_481
Caption: Supporting Table 8.1  Click here for additional data file
Genes (162): ACADVL, ADAM7, ADORA3, AGO4, ALAS1, ALDOA, ANGPTL6, ARL2, ART3, ATP23, BASP1, BCAM, BCORL1, BCS1L, C1RL, CAPN7, CBX8, CCL4L2, CCL5, CDC20, CDC42, CEBPD, CLCN3, CTBS, CXCL10, CXCL16, CYB5R1, CYBB, DCAF4, DHRS11, DSC3, E2F8, EDN1, EEF1D, EEF2K, EIF2AK3, EIF2S1, ENDOG, ENTPD4, EPN3, ERAP1, ERH, FADS2, FILIP1L, FKBP14, FOXP1, FREM2, GABRG1, GGTA1, GJA1, GLMN, GTF3C2, H2AZ2, HDAC7, HIPK1, HPS1, IFNGR2, IVNS1ABP, KDM6A, LAMC1, LHFPL2, LIPA, LMNB1, LRRC59, LSM1, LSM2, MACF1, MAL2, MAP4, MAT2A, METTL5, MIOX, MOG, MRPL39, MRPS28, MRTO4, MSMO1, MTM1, MYC, MYCBP2, MYRIP, NDRG2, NDUFAB1, NELL2, NMB, NOLC1, OASL, OR11G2, OR5D13, OSGEPL1, PAF1, PARM1, PCBP4, PDXK, PFN2, PKMYT1, PLXNA1, PPP1CC, PRIMPOL, PRSS3, PTBP3, PTPRJ, QSOX1, RABGAP1, RAPGEF5, RBM17, RCBTB1, RDM1, RFC4, RICTOR, RPRM, SACS, SAE1, SAMD10, SFXN1, SH3RF3, SHOX2, SIGLEC5, SKP1, SLC19A1, SLC40A1, SLC44A1, SNRNP40, SORBS1, SPRING1, SPSB2, SRD5A2, SRPK2, SRPRB, STK26, STXBP5L, SYPL1, TAB2, TCAF1, TCAP, TCOF1, TECR, THY1, TKT, TLE3, TLR8, TMBIM4, TMEM108, TP63, TPCN2, TRAT1, TSR1, TSSK1B, TTF2, TUBA1C, TUBA3D, UBA7, UBE2W, USP10, USP48, UTRN, WDR77, XIAP, ZBTB6, ZC3H12C, ZFYVE1, ZSWIM7

Column: ADVS-8-2101458-s006.xlsx-S_Table_8_1_TCGA-Unnamed_482
Caption: Supporting Table 8.1  Click here for additional data file
Genes (162): AATF, ABHD14A, ACBD3, ADAM8, ALDH3A2, ALG10, AMPD3, APEH, AQP3, ATP5PF, BAZ1B, BMERB1, C11orf91, C19orf44, C7orf25, CALR, CASZ1, CBLB, CCL5, CCNDBP1, CCT2, CDC25A, CDC7, CDCA7L, CDK4, CEACAM6, CENPN, CFAP69, CITED4, CLU, COP1, COPS7A, CPA5, CPNE7, CREB3L2, CRLF1, CRYBA2, CYFIP2, DEAF1, DENND5A, DHRS7, DHX36, DKKL1, DNAJC22, EGR3, EPHA2, EPHB6, FAM151B, FIP1L1, FLT1, GJB3, GLRX, GLS, GSS, GSTT1, HAUS8, HDHD2, HID1, HIVEP2, HMGXB3, HNRNPR, HOXC4, HSPBAP1, HTN1, IARS1, IER5L, IL1R1, KCNIP2, KRT83, LAMC1, LARP4B, LEPR, LIMD2, LYPD1, MAPK10, MARS2, MCM3, MDFI, MGAT4A, MKRN1, MOAP1, MPG, MRPL19, MTAP, MTPAP, NAP1L2, NDRG1, NDUFB5, NOTCH4, NR1D1, NT5DC3, NUDT14, OGN, OR5AU1, OR5D16, ORAI1, P2RY10, PDCD1, PEPD, PGD, PGPEP1, PGRMC1, PIF1, PLCB4, PLEC, PLPP2, PPM1A, PRRC2C, PSCA, PSMB8, PTBP3, PTP4A3, RAB27A, RAB44, RABEPK, RACGAP1, RASGRF2, RASSF3, RBMS1, RCCD1, RCN2, RFC3, RHO, RIDA, RIN3, ROPN1L, RRM1, S100A13, SAC3D1, SAXO2, SCAF1, SERBP1, SERINC3, SERPINB2, SFRP2, SHCBP1L, SHOC2, SLC25A36, SLC2A10, SLC43A1, SLC61A1, SLC6A11, SMG7, SRGN, ST7, TAF5L, TENT5A, TESC, TFAP2E, TIGD2, TIMP2, TNPO3, TPSB2, TSTD2, XRCC5, ZFP36L2, ZMIZ2, ZMYND8, ZNF207, ZNF518A, ZNFX1, ZSWIM5

Column: ADVS-8-2101458-s006.xlsx-S_Table_8_1_TCGA-Unnamed_483
Caption: Supporting Table 8.1  Click here for additional data file
Genes (158): ABHD14A, ACAP1, ACTA1, ADAM9, ALG2, AMER2, ANAPC5, APOLD1, AR, ARF3, ARMC6, BACH1, BCAP29, BGN, BTBD1, CACNA2D2, CACNG4, CAPN15, CCDC102B, CCDC134, CCDC137, CCL7, CCNF, CD47, CD83, CDK14, CEP95, CFLAR, CHML, CILK1, CKAP5, CLOCK, CLSPN, CNN3, COG5, CRB3, CXCL2, CXCR5, CYP46A1, EIF4EBP2, ENOSF1, EPHA5, FASTKD4, FBXL14, FBXO21, FBXO45, FECH, FKBP5, FLOT1, FOXP1, GALK1, GNA13, GNB3, GRINA, HPRT1, HSPA8, IFI16, IFT25, IRAK1, IRF2BP2, ITGAE, ITPRIP, IVL, JAG2, KCTD9, KHNYN, KIFC3, KLHL8, KTN1, LAMB3, LRRC28, LRWD1, MAP3K8, MAPKAPK3, MGARP, MGAT5, MLPH, MOB1A, MPZL1, MRPL23, MSX1, NAP1L1, NEK3, NEMP1, NKTR, NNT, NUP160, OAS2, OLIG2, OR4M2, OR5W2, OSTM1, PCLAF, PCSK5, PDP1, PIK3R3, PIP5K1B, PLAU, PLBD1, PLCH2, PNN, POLR2I, PPA2, PPP1R12B, PPP1R14B, PRPS2, PSD2, PSMC6, PTPN14, RAB1A, RACK1, RASD1, RBPMS, RGS17, RHPN2, RMDN1, RMND5A, RNF103, RPS28, RPS3A, RRP9, RXRA, SARAF, SEMA4A, SGPP2, SLC25A43, SMAD5, SMIM43, SOX11, SP3, SRSF6, SSR1, STAG1, STAU1, STK39, STT3A, SYCE2, TANC1, TGDS, TK1, TNFSF14, TNNT2, TRAF5, TSC22D3, TTC34, UBE2D2, UBE2J1, UBE2N, UBTF, UPP1, UROD, USP19, VCAM1, VGLL2, VPS8, WFDC1, YTHDC1, YWHAH

Column: ADVS-8-2101458-s006.xlsx-S_Table_8_1_TCGA-Unnamed_484
Caption: Supporting Table 8.1  Click here for additional data file
Genes (159): ABCA3, ACACA, ADAMDEC1, ANAPC7, AP3B1, ARFGAP2, ARHGAP27, ARMCX3, ATG7, ATP11B, ATP1A1, ATP5F1C, ATP8B2, BATF, BCHE, BOP1, CCDC28B, CCL8, CD74, CD83, CDH16, CEP20, CES3, CHAC1, CHRNB1, CLIC1, CLK1, CNIH4, CNOT1, CORO1A, COTL1, COX7A2, CRCT1, CSGALNACT2, CTSS, CUL7, CXADR, CYC1, CYP4F11, DAPK1, DDX60, DGCR2, DHX9, DLST, DUSP4, E2F3, ECEL1, EDN1, EIF4H, EIF5, ELK3, ERCC5, ERP29, F2R, FAABTP, FAM162A, FAM86B1, FERMT3, FGFR1, FHIP2A, FOXN3, FOXO3, FTSJ1, GADD45G, GJB5, GOLPH3, GSTP1, H3C11, HASPIN, HCFC2, HOXA9, HP, ID2, IER3, IGSF5, IKBKG, INTS1, IRF7, ITGBL1, KIZ, KSR2, LBX1, LPIN1, LY86, MAN2A1, MAP3K1, MCOLN2, MED23, MKI67, MSANTD3, MTMR1, MYH4, MYSM1, NCOR1, NDFIP1, NDUFA9, NEDD4, NEIL3, NOP16, NPR1, NUSAP1, OCIAD2, OR4F6, OR8H2, PAN3, PARP2, PATZ1, PAX6, PCDH9, PDXDC1, PERP, PIGM, PIPOX, PITPNA, PLEKHS1, PLIN5, PLPP3, PLSCR1, POC1A, PORCN, PPDPF, PPM1A, PPM1B, PPTC7, PRKRA, PSAT1, RHOBTB1, RHOV, RPP14, RSPH9, RUBCNL, SAYSD1, SFXN4, SGCA, SHMT2, SIAH2, SIRAL1, SLC22A3, SLC25A12, SLC30A7, SNRNP70, SOX9, SP100, SPRED2, SRP14, ST3GAL1, STAMBPL1, SUSD6, SVIP, TM2D1, TMEM254, TNC, TNFRSF21, TOP2A, TSPAN2, TUFM, VAMP2, XRN1, ZNF91

Column: ADVS-8-2101458-s006.xlsx-S_Table_8_1_TCGA-Unnamed_485
Caption: Supporting Table 8.1  Click here for additional data file
Genes (160): ACTN4, ACVR1, ADAMTS1, ADIPOR2, AGTR2, AHSG, AIMP2, AKIRIN2, ANK1, APEX1, APOOL, AREL1, ATG9A, ATP2C1, AVPR1A, BACH1, BCOR, C8orf34, C8orf74, CA9, CALB1, CAMK2G, CBR3, CCDC77, CCNC, CELF4, CFAP119, CFC1, CNN3, CRABP2, CRISPLD2, CTPS1, DCBLD2, DDAH1, DDX23, DGUOK, DHH, DLK1, DNASE1L1, DNM1L, DYNLT3, EHD3, EIF3A, EIF5A, EIF6, ENTPD4, ERLIN1, ESS2, EXTL3, FAM216A, FAM53B, FBLN1, FDFT1, FKBP8, FTSJ1, GATA6, GMFB, GPSM2, GREB1L, GRM2, H3C10, HGH1, HIBADH, HLTF, HUWE1, IER5L, IFITM1, INTS10, IPO8, KLB, KLHL1, KRT81, LAP3, LARP4B, LEPR, LPIN1, LRP8, LTB, LYNX1, MAF1, MCM7, METTL13, MID2, MTF2, MYO5B, NABP1, NASP, NATD1, NBN, NCOR2, NDUFB11, NECAP2, NECTIN3, NEFL, NKX2-3, NT5DC2, NT5E, NUP37, OLFM1, OR4F15, OR8H3, P2RX7, PACRGL, PEF1, PEX6, PFKFB3, PGK1, PHF10, PIGL, PJA2, PKP2, PLXNC1, PNO1, PODN, POGLUT2, POLG, PPP4R2, PPP6R3, PRKAR1A, PRUNE1, PSMB2, PTPN22, QSOX2, RABGAP1L, RAP2C, RIN2, RNF138, RNF19A, RO60, RPL27, RPP21, RPS25, RPS4X, RTN2, SERPINF1, SERTM1, SGTA, SHMT2, SLC6A4, SLC71A2, SNAI2, SNRPE, SPPL3, SRGN, ST8SIA4, STAU1, SYNGR3, TAF7, TBC1D30, TFAP2E, TGDS, TIPARP, TMEM158, TOP2B, TP53BP1, WDR12, WNT3A, ZC3HAV1, ZFP82, ZMYND11

Column: ADVS-8-2101458-s006.xlsx-S_Table_8_1_TCGA-Unnamed_486
Caption: Supporting Table 8.1  Click here for additional data file
Genes (159): ABCG1, ABL2, ACTG2, ADAMTS10, ADPRH, AGPAT1, AMOTL1, ANKMY2, ANTKMT, ANXA4, APEX1, ARHGEF25, ASPG, ATXN10, BBOX1, C12orf57, C1QL1, CALD1, CCDC88A, CD69, CDC7, CDCA2, CEACAM5, CENPW, CFC1B, CLIP1, CLN8, COL12A1, COL16A1, COL6A2, COMMD7, CPSF3, CTAG2, CYBRD1, CYRIA, DNAH14, DNAI1, DUSP22, DUSP6, EBF3, EEF1D, EGFR, EGR1, EHD2, EIF2B1, EIF3B, EMB, ENC1, ERCC6L, FABP3, FAM120AOS, FILIP1L, FKBPL, G2E3, GART, GID8, GPD2, GSTA3, HJURP, HMGN2, HMGN5, HOXA11, HOXA5, ID2, IFIT5, IP6K2, IVNS1ABP, KANK2, KAZN, KIF20B, KRT27, LCOR, LCP2, LRRTM1, LYRM9, MAN1C1, MAP2K3, MARCKSL1, MBOAT1, MED13L, MESP1, MRPL40, MRPS16, MTURN, MTX1, MUC20, NDUFC2, NISCH, NOCT, NRN1L, NUDT1, NUDT13, OCA2, OR10K1, OR5T3, PABPC3, PAK3, PAM, PCDH9, PDX1, PFDN4, PHF5A, PKMYT1, POLR2L, PPP4R2, PRKACB, PSAP, PSG4, PSME1, PXDN, RAB2B, RAD17, RAD54L, RBMY1A1, RDH16, RIPK4, RPGRIP1L, RPS6KB1, RYR1, S100B, SART3, SCRN1, SDR16C5, SEH1L, SERINC2, SFRP1, SH3D19, SLC31A1, SLIRP, SLITRK6, SNRPG, SOCS1, SRSF5, STRA6, SV2B, TAX1BP1, TBC1D13, TCF7L1, TGFBR1, THYN1, TMED7, TMEM216, TMEM71, TNIP1, TOM1, TOMM34, TOMM70, TOR1B, TRAF3IP3, TRIM2, TSEN2, TSKU, VCAM1, VCL, VNN2, WDR54, ZBP1, ZNF629, ZNF875

Column: ADVS-8-2101458-s006.xlsx-S_Table_8_1_TCGA-Unnamed_487
Caption: Supporting Table 8.1  Click here for additional data file
Genes (157): ABCA3, ABCC4, ABHD12, ABHD4, ACADM, ACTN4, ADAMTS12, AHCTF1, ALCAM, ANKRD37, ARHGAP5, ARHGEF28, ASPM, ATAD5, AUH, BAALC, BMAL1, BTN2A1, CALM1, CCHCR1, CD14, CDH5, CDH6, CDKN1C, CENPQ, CHD4, CHRD, CHST4, CIRBP, CNBP, CNKSR3, COL4A2, COX7A2L, CSTF3, CYP4B1, DCAF13, DLL3, DNAJB1, DNAJB14, DYNLL1, EIF3C, ELFN2, EPB41, EZH2, FABP2, FABP4, FBXO32, FBXO45, FGF1, FKBP5, GALNT17, GIPC1, GOLGA7B, GPR137B, H2AC12, HAND2, HDAC9, HOXD8, HRK, HSPA4, INHBA, INHBE, IRGM, JRKL, KDELR2, KIAA1191, KLHL5, LAMB3, LINS1, LMOD1, LPAR1, LPIN2, LRRC8C, LTV1, MAD2L1, MAN2A1, MAPT, MATN2, MBNL2, MCFD2, MCOLN2, MED17, MELK, MICB, MORN2, MRM3, MRPS14, MTHFD2, MTURN, NDUFA3, NDUFS2, NGFR, NLK, NR2F2, NRAP, OPTN, OR51M1, OR5T1, OR7G2, OSMR, OTOP3, PAIP1, PAWR, PCGF2, PDE8A, PDGFC, PLAAT3, PLCB4, PLEKHG4, PLSCR4, POLR1C, POLR2E, PRMT3, PRSS16, PSMD2, PTGS2, PTN, RAD51, RASAL1, RETN, RHOH, RNF19A, RNMT, SATB1, SCN1B, SFMBT2, SGSH, SH3YL1, SLC25A33, SLC38A2, SLC67A2, SNRK, SRPRA, SRY, SSBP1, STAB2, STYX, TACC2, TCEA3, TCIM, TCL1A, TIMM17A, TMEM109, TOX2, TPRKB, TRIL, TTYH1, TUBGCP4, UBE2J1, VPS37B, VSIG10, WAPL, WDR76, YIPF5, ZCCHC14, ZDHHC21, ZNF746

Column: ADVS-8-2101458-s006.xlsx-S_Table_8_1_TCGA-Unnamed_488
Caption: Supporting Table 8.1  Click here for additional data file
Genes (157): AASS, ABLIM1, ADAMTS13, ALDH3B2, ANXA2, AP3M1, APOLD1, ARF3, ARHGAP1, ARHGAP20, ARID5B, ARRDC3, ASNSD1, ATP5MG, ATP6V1E1, AVPR1A, B3GAT3, BAX, BMS1, BSG, CAP2, CAV2, CBL, CBX2, CCDC13, CCDC30, CCN2, CD38, CDK1, CHEK1, CHMP2A, CHRDL1, CHST14, CLCN6, CMPK2, CNOT6L, COA3, COA4, COL7A1, COPA, CYCS, DBT, DEFB1, DHRS11, DIAPH3, DRAM2, DTNB, DYNLT3, EFNB1, EGR3, EIF3D, EPHA7, ETF1, EVL, FAM111B, FARP1, FBXO4, FERMT2, FGFBP1, FTH1, GFI1B, GLB1L2, GLIS3, GNAQ, H2AC16, H2BC3, HEATR5A, HMGCS1, HOMER2, HSPA1B, IGF2BP2, IGSF3, INHBB, IRX2, ISLR2, ITPKA, ITSN2, KANK4, KCND3, KIF21A, KIF9, KLB, KRIT1, KRTCAP2, LIMD1, LMTK1, MACIR, MACROH2A1, MAGEA4, MANBA, METTL21C, MFHAS1, MICAL2, MINPP1, MLPH, MLYCD, MMRN2, MNAT1, MPHOSPH9, NDUFAB1, NDUFB6, NFKB2, NIPA1, NKX2-8, NNMT, OR7G3, OR8K1, P2RX5, PAWR, PBX3, PCF11, PFDN4, PFKFB3, PGM2L1, POLD3, POLR3C, POP1, PPTC7, PRKCQ, PRSS22, PSMA5, PTPDC1, PYCR2, RAD1, RAMP3, RBMS2, RBMS3, RGS20, RNF41, S1PR1, SAFB2, SCG5, SERPINE1, SGO2, SH2B3, SHOX2, SLC10A2, SLC2A12, SLC7A1, SRSF1, SYBU, TAFA4, TAGLN, TBC1D3G, TC2N, TCF15, TGS1, TIMCC, TMEM88, TPSB2, TRIM47, TXN2, UBA7, UFC1, UTRN, VASP, VAV2

Column: ADVS-8-2101458-s006.xlsx-S_Table_8_1_TCGA-Unnamed_489
Caption: Supporting Table 8.1  Click here for additional data file
Genes (160): ABCE1, ACOX1, ACTR3, ADAMTS14, ADAMTSL5, ANAPC11, ANP32E, AP4M1, ASTN1, ATP6V0B, AURKB, BTBD9, C5, CANT1, CBLB, CD46, CD81, CDK19, CEP44, CHRDL2, CLEC7A, COL22A1, CPOX, CRKL, CRYL1, CSF3, DDI2, DHRS7, DKK1, DLD, DNAAF9, DUSP10, E2F3, EIF3F, EMP1, ENDOD1, EXT1, F2RL1, FBP1, FGR, FOCAD, FRAT2, FSD1L, FUCA1, FXYD2, GAS2L3, GGH, GHDC, GINS2, GMFB, GNB1L, GOLM2, GSTA1, H4C3, HBB, HIPK3, HNRNPA0, HNRNPA3, HOOK2, HSP90AA1, HTR2B, ICAM5, INTS5, ITGA2, KIF2A, KLF6, KNG1, KRT23, LIN52, LNX1, LUC7L3, LYZ, MAMLD1, MAP3K1, MAP4K4, MDM2, MELK, MIDN, MPP1, MSH4, MTFR2, MYF6, N4BP2L1, NDUFAF6, NET1, NGF, NIPAL3, NKTR, NKX2-2, NRROS, NUDT1, NUF2, NXF2, OARD1, OBI1, OR5M9, OR7A10, PDE4B, PDK4, PDXK, PEAR1, PKD1, PLPP1, PLTP, POLR1C, PRR4, PSMB5, PTDSS1, PTTG1, PUM1, PWP1, RAB13, RAB20, RAB42, RAB6B, RAF1, RASD2, RAVER2, RGS1, RPL22L1, SCGN, SERPINE2, SFXN2, SGCG, SHMT2, SLC1A5, SLC25A38, SNTB2, SOSTDC1, SRP14, SRSF11, STARD4, STK26, STX2, TAP1, TAPBP, TBC1D1, TFAP2D, TIAM1, TM2D2, TM7SF3, TMEFF2, TNNI1, TRAFD1, TRIP4, UBFD1, UNG, USP16, VCL, VIPR2, WDR37, WDR82, WEE1, WNT9A, ZFP36L1, ZFP36L2, ZFYVE28, ZHX3, ZNF397, ZYX

Column: ADVS-8-2101458-s006.xlsx-S_Table_8_1_TCGA-Unnamed_490
Caption: Supporting Table 8.1  Click here for additional data file
Genes (159): ACADM, ADAMTS14, ADAMTS15, AJUBA, ALDH16A1, AMPD3, ANK2, ANKLE2, ANOS1, ARGLU1, ARHGAP11A, ARL4C, ART1, ASPH, ASTN2, ATF3, ATP5PB, AZI2, BAG4, BMP1, BTG2, CACNA1E, CAMSAP2, CCL27, CCND2, CDC23, CDCA7, CDH10, CELF3, CFAP276, CFHR2, CFI, CLCF1, CLDN5, CNRIP1, CRIM1, CRLS1, CRTAP, CXCL2, DAB2, DBF4, DCAF8, DEF6, DEPDC1, DNAAF11, DRAM1, DZIP1, E2F5, EID1, EIF3G, ELOVL5, ERGIC3, ERI2, ESYT2, FANCL, FARSA, FBXW11, FIBIN, FLG, GALR1, GART, GASK1B, GLRX, GOLPH3L, GSTP1, GZMH, H2AX, HDAC9, HDLBP, HES1, HHAT, HSPA12A, INTS10, IRF7, JUN, KLF6, KLK11, KRT13, KRTDAP, LMO4, LSM14A, LYRM1, MBOAT7, MCM6, MDM2, MED24, MFAP2, MFAP4, MGST3, MKNK1, MTPN, NASP, NAXD, NFE2L1, NFIX, NRP1, NSG1, NT5DC2, NUP85, NUPR1, OR9G1, PCDH17, PCOLCE2, PDPK1, PER2, PIP4K2A, PKD2, PLXNC1, PMPCB, PRDM2, PSMD1, PTP4A1, QPCT, QRSL1, RARB, RCAN1, RHOG, RNF126, RNF41, RPL6, RRS1, RTCB, RTP3, SASH1, SATB2, SEC24D, SELENOK, SERPINE2, SF3A2, SF3A3, SLC1A1, SLC2A13, SLC30A5, SLC9D1, SMOX, SOCS5, SOD3, SON, SPRED2, STAG1, TAF2, TAMM41, TARS2, TBL1Y, TFB1M, TIMP3, TLCD4, TMEM255A, TMOD2, TPRA1, TRH, TRIP12, TTLL1, UBE2D4, URI1, VARS1, WDR76, WWC2, ZNRF1
